Paper: PMC11385416
Gene lists read by software from the paper's tables and supplementary files (Rummagene). Names were converted to human gene symbols, whatever the organism studied; row order is not kept.

Column: cs4c02708.nxml-Table_2-catalyst; cs4c02708_si_001.pdf-4-C2
Genes (6): C2 C3 C4A C5 C6 C7
